Gene lists read by software from the paper's tables and supplementary files (Rummagene). Names were converted to human gene symbols, whatever the organism studied; row order is not kept.

Genes (5): ATP5PF, F2, F3, F5, F7
Column: 12951_2024_Article_2373.nxml-Table_1-Formulation

Paper: PMC10981309
